Paper: PMC4006521
Source: Rummagene, which extracts columns of genes from supplementary tables. Genes are given as human symbols even where the study used another organism, and not in the table's order.

Column: 2193-1801-2-230.nxml--Unnamed_0
Caption: pairs that exhibit marginal two-locus effects and the identified genes are given in Table **5**  2LOmb identifies 12 SNPs, which are located within or near five genes, from the reduced T1D data setGeneMUC21MUC22PSORS1C1TCF19ATAD1
Genes (5): ATAD1 MUC21 MUC22 PSORS1C1 TCF19
